Gene lists read by software from the paper's tables and supplementary files (Rummagene). Names were converted to human gene symbols, whatever the organism studied; row order is not kept.

Genes (12): ABHD17A, CHGB, AMH, JSRP1, FNDC3A, MCM8, PEAK3, CRLS1, GPCPD1, LSM7, SF3A2, SPPL2B
Column: deac028_supplementary_table_svi.xlsx-VI_FUMA_mapped_genes-Unnamed_8
Caption: were mapped to the locus of the previously identified SNP on chromosome 20 (rs16991615) (**Supplementary Table SVI**)  Click here for additional data file

Genes (5): LINGO3, MCM8, AMH, SPPL2B, CDCA7
Column: deac028_supplementary_table_sv.xlsx-V_FUMA_candidate_SNPs-Unnamed_13
Caption: identified 82 candidate SNPs that were in LD with the four identified lead SNPs (**Supplementary Table SV**)  Click here for additional data file

Paper: PMC9071229
